Source: Rummagene, which extracts columns of genes from supplementary tables. Genes are given as human symbols even where the study used another organism, and not in the table's order.

Genes (26): MT-CO2, G6PD, MT-CYB, GPR85, MT-ATP6, USP7, BTN1A1, MT-ND6, MT-ND5, POMC, FGB, MT-ND4, SCN2A, RPS7, MT-CO1, MT-ND1, MT-ND3, MT-CO3, RAG1, HSPA1A, RAG2, MATK, MT-ATP8, HBD, BMP4, MT-ND2
Column: MEN-22-2830-s001.xlsx-Table_S1-new_symbol
Caption: for commonly sequenced genes that are often represented by more than one symbol (Table **S1**)  Appendix S2  Click here for additional data file

Paper: PMC9796472
